Paper: PMC12127100
Gene lists read by software from the paper's tables and supplementary files (Rummagene). Names were converted to human gene symbols, whatever the organism studied; row order is not kept.

Column: CAS-116-1592-s004.xlsx-Protein_Groups-Unnamed_3
Genes (249): ABTB3, AHCTF1, ALB, ALYREF, API5, ARG2, ATP5PO, B3GALT6, BMS1, BOP1, BUD31, C11orf98, CASP10, CCDC137, CCDC86, CCN1, CER1, CHCHD1, CHLSN, CHTOP, CIRBP, CLIP2, CNBP, COA5, COXFA4, CWC25, CYC1, CYCS, DCAF13, DDX10, DDX17, DDX18, DDX27, DDX28, DDX41, DDX47, DDX5, DDX52, DDX55, DDX56, DHX37, DHX9, DIMT1, DLC1, DNAJA3, EIF1AX, ELOF1, EWSR1, FAM32A, FAU, FBL, FBLL1, FCF1, FLNA, FRG1, FSAF1, FURIN, FUS, GADD45GIP1, GAPDH, GAR1, GGCT, GNL3, GPATCH4, GTPBP4, H1-1, H1-10, H1-5, H3-7, H4C1, HBA1, HDGFL3, HMGA1, HMGB3, HNRNPA3, HNRNPD, HNRNPDL, HNRNPL, HNRNPR, HNRNPU, ILF2, IMP3, IQGAP1, ISG20L2, KPLCE, LAMB3, LAMC2, LLPH, LYAR, LYZL2, MACROH2A1, MATR3, MCM5, MDK, MFAP1, MOGS, MORF4L2, MPG, MRPL14, MRPL16, MRPL17, MRPL22, MRPL33, MRPL37, MRPL40, MRPL46, MRPL48, MRPL55, MRPL9, MRPS21, MS4A6A, MTRFR, MYBBP1A, MYH9, NAT10, NBAS, NBR1, NDUFS5, NEK5, NIFK, NOC2L, NOC3L, NOC4L, NOL10, NOL12, NOP14, NOP2, NOP53, NOP56, NPM1, NR6A1, NUMA1, PAK1IP1, PDF, PES1, PHF19, PINX1, PLEKHG2, PLEKHM1, PLRG1, PLXNA1, PNO1, POLDIP3, PPIB, PRDX1, PRNP, PRP4K, PRPF3, PRPF4, PRSS23, PTBP1, PTPN3, PUM3, RALY, RBM3, RBM39, RBM42, RPL10, RPL10A, RPL11, RPL12, RPL13, RPL15, RPL19, RPL21, RPL22, RPL22L1, RPL23, RPL23A, RPL24, RPL27, RPL3, RPL30, RPL31, RPL32, RPL35, RPL37A, RPL38, RPL5, RPL7A, RPL7L1, RPL8, RPL9, RPP38, RPS11, RPS13, RPS14, RPS15, RPS15A, RPS16, RPS17, RPS18, RPS19, RPS19BP1, RPS2, RPS20, RPS24, RPS25, RPS27A, RPS3, RPS3A, RPS4X, RPS4Y1, RPS5, RPS7, RPS9, RRP12, RRP36, RRP7A, RTF2, S100A10, SDAD1, SF3B3, SFRP1, SLC25A1, SLC25A3, SLIRP, SLX9, SNRPD3, SNX1, SRP72, SRSF7, SURF2, TAF15, TCHH, TEKTL1, TEX10, TFAM, TFPI2, THSD4, TOM1L1, TOP1, TOP1MT, TRIB1, TRMT10C, TSC2, TSR1, TUFM, UQCRQ, UTP11, UTP15, UTP18, UTP20, UTP23, VDAC2, WDR46, ZCCHC17, ZCCHC9, ZNF593

Column: CAS-116-1592-s004.xlsx-Peptides-Gene_names
Genes (261): ABTB3, AHCTF1, ALB, ALYREF, ANXA2, API5, ARG2, ATP5PO, B3GALT6, BMS1, BOP1, BUD31, C11orf98, CASP10, CCDC137, CCDC86, CCN1, CER1, CFL1, CHCHD1, CHLSN, CHTOP, CIRBP, CLIP2, CNBP, COA5, COXFA4, CWC25, CYC1, CYCS, DCAF13, DDX10, DDX17, DDX18, DDX27, DDX28, DDX41, DDX47, DDX5, DDX52, DDX55, DDX56, DHX37, DHX9, DIMT1, DLC1, DNAJA3, EIF1AX, ELOF1, EWSR1, FAM32A, FAU, FBL, FBLL1, FCF1, FLNA, FRG1, FSAF1, FURIN, FUS, GADD45GIP1, GAPDH, GAR1, GGCT, GNL3, GPATCH4, GTPBP4, H1-1, H1-10, H1-2, H1-5, H3-7, H4C1, HBA1, HDGFL3, HMGA1, HMGB1, HMGB3, HNRNPA1, HNRNPA2B1, HNRNPA3, HNRNPD, HNRNPDL, HNRNPL, HNRNPR, HNRNPU, ILF2, IMP3, IQGAP1, ISG20L2, KPLCE, LAMB3, LAMC2, LLPH, LYAR, LYZL2, MACROH2A1, MATR3, MCM5, MDK, MFAP1, MOGS, MORF4L2, MPG, MRPL14, MRPL16, MRPL17, MRPL22, MRPL33, MRPL37, MRPL40, MRPL46, MRPL48, MRPL55, MRPL9, MRPS21, MS4A6A, MTRFR, MYBBP1A, MYH9, NAT10, NBAS, NBR1, NDUFS5, NEK5, NIFK, NOC2L, NOC3L, NOC4L, NOL10, NOL12, NOP14, NOP2, NOP53, NOP56, NPM1, NR6A1, NUMA1, PABPC1, PAK1IP1, PDF, PES1, PHF19, PINX1, PLEKHG2, PLEKHM1, PLRG1, PLXNA1, PNO1, POLDIP3, PPIB, PRDX1, PRNP, PRP4K, PRPF3, PRPF4, PRSS23, PTBP1, PTPN3, PUM3, RALY, RBM3, RBM39, RBM42, RPL10, RPL10A, RPL11, RPL12, RPL13, RPL13A, RPL15, RPL19, RPL21, RPL22, RPL22L1, RPL23, RPL23A, RPL24, RPL27, RPL3, RPL30, RPL31, RPL32, RPL35, RPL37A, RPL38, RPL5, RPL7A, RPL7L1, RPL8, RPL9, RPP38, RPS10, RPS11, RPS13, RPS14, RPS15, RPS15A, RPS16, RPS17, RPS18, RPS19, RPS19BP1, RPS2, RPS20, RPS24, RPS25, RPS27A, RPS3, RPS3A, RPS4X, RPS4Y1, RPS5, RPS7, RPS9, RRP12, RRP36, RRP7A, RTF2, S100A10, SDAD1, SF3B3, SFRP1, SLC25A1, SLC25A3, SLC25A6, SLIRP, SLX9, SNRPD3, SNX1, SRP72, SRSF7, STT3B, SURF2, TAF15, TCHH, TEKTL1, TEX10, TFAM, TFPI2, THSD4, TOM1L1, TOP1, TOP1MT, TRIB1, TRMT10C, TSC2, TSR1, TUFM, UQCRQ, UTP11, UTP14A, UTP15, UTP18, UTP20, UTP23, VDAC2, WDR46, ZCCHC17, ZCCHC9, ZNF593
